Paper: PMC3287922
Source: Rummagene, which extracts columns of genes from supplementary tables. Genes are given as human symbols even where the study used another organism, and not in the table's order.

Column: 1753-6561-5-S9-S81.nxml--Gene
Caption: for which SOLAR obtained a convergent solution. The significant results (defined as p < **1**)  True positives and false positives from Fisher’s method and GLMM analyses−log10(p-value)VEGFAFLT1KDRVEGFCPLATSREBF1LAMB3VCANUPP1LMTK2CDCA2WDR40APPP2R4NPTX1LOC643659RNF145
Genes (15): VEGFA, RNF145, VCAN, LMTK2, CDCA2, DCAF12, PTPA, KDR, SREBF1, NPTX1, FLT1, VEGFC, LAMB3, PLAT, UPP1
